Source: Rummagene, which extracts columns of genes from supplementary tables. Genes are given as human symbols even where the study used another organism, and not in the table's order.

Genes (10): FHAD1 ZC3H12A PPP2R2C PDXDC1 BLK SHF AGO3 SEPTIN8 RREB1 KCNMB3
Column: 12864_2020_Article_7092.nxml--Locus
Caption: previously applied to characterize methylation level in B-lymphocyte cell lines representing CEU (n = **1**)  Characteristics of the candidate pop-CpGsFLJ49KCNMB3ZC3H12AAGO3SEPT8–RREB1SHFSDHAP1PPP2R2CPDXDC1BLKFHAD1

Paper: PMC7549247
